Paper: PMC11488335
Gene lists read by software from the paper's tables and supplementary files (Rummagene). Names were converted to human gene symbols, whatever the organism studied; row order is not kept.

Column: CTM2-14-e70041-s001.docx-1-Gene; CTM2-14-e70041-s001.docx-2-Gene
Genes (30): ERBB2 EPAS1 FGFR3 MAPK3 NTRK2 FGFR2 RAD50 BRD4 ATM GNAS KMT2B PDGFRA DNMT3A AR NOTCH1 PIK3CA NTRK1 KRAS FANCG TP53 ALK RET MET EGFR ROS1 KMT2D PTPRS NTRK3 ERG APC
